Source: Rummagene, which extracts columns of genes from supplementary tables. Genes are given as human symbols even where the study used another organism, and not in the table's order.

Genes (55): ARID1A, ATM, B2M, BCL6, BTG1, BTG2, CARD11, CCND3, CD58, CD70, CD79A, CD79B, CIITA, CREBBP, DDX3X, DTX1, DUSP2, EBF1, EP300, EZH2, FAS, FBXW7, FOXO1, GNA13, H1-2, H1-4, IRF4, IRF8, KMT2C, KMT2D, LYN, MAPK7, MPEG1, MTOR, MYC, MYD88, NFKBIE, NOTCH1, NOTCH2, PIM1, PRDM1, PTPN6, SGK1, SOCS1, STAT3, STAT6, TBL1XR1, TET2, TMSB4X, TNFAIP3, TNFRSF14, TP53, TSC2, ZFP36L1, ZNF608
Column: Table_1.XLSX-Table_S1-Supplementary_Table_1_Gene_mutations_in_patients_with_localized_DLBCL_according_to_SN_n_52_or_SE_n_64_involvement
Caption: between SN and SE groups were observed (Figure 2B). As for individual gene mutation (**Supplementary Table 1**)  Click here for additional data file

Genes (1647): A1CF, A4GNT, AADAC, AANAT, ABCA12, ABCA13, ABCB4, ABCB5, ABCC6, ABCG8, ABO, ACE2, ACER1, ACHE, ACOT11, ACRBP, ACRV1, ACSM5, ACTG2, ACTL6B, ADAM11, ADAM12, ADAM22, ADAMTS13, ADAMTS15, ADAMTS19, ADAMTSL1, ADCY1, ADCY2, ADCYAP1, ADGB, ADGRA3, ADGRB1, ADGRB3, ADGRF1, ADGRF4, ADGRG6, ADGRL3, ADGRV1, ADH1C, ADH4, ADH7, ADIRF, AGR2, AGR3, AGRN, AGT, AGXT2, AHNAK2, AIM2, AKAP5, AKR1B10, AKR1C1, AKR1C2, AKR1C3, AKR7A3, ALDH1A2, ALDH3A1, ALKAL1, ALPK2, AMBP, AMER3, AMZ1, ANG, ANGPTL4, ANGPTL7, ANK1, ANKK1, ANKLE1, ANKRD23, ANKRD24, ANKRD33B, ANKRD34B, ANKRD9, ANKS4B, ANO9, ANOS1, ANXA1, ANXA10, ANXA13, ANXA3, ANXA8, ANXA8L1, AOC1, AP1M2, APELA, APLF, APOA4, APOBEC1, APOC1, AQP10, AQP5, AREG, ARFGEF3, ARHGDIG, ARHGEF16, ARHGEF26, ARHGEF28, ARHGEF37, ARHGEF38, ARHGEF4, ARL17B, ARMC12, ARMH1, ARRDC5, ARSJ, ARSL, ART4, ART5, ASB13, ASB16, ASPDH, ASPG, ASPNAT, ASS1, ATF3, ATP10B, ATP13A5, ATP1A4, ATP2A1, ATP2B3, ATP6V1C2, ATP8A1, AURKC, AVPI1, AZGP1, AZU1, B3GALT5, B3GALT9, B3GNT3, B3GNT5, B3GNT6, BACH2, BAIAP2L1, BAIAP3, BARX1, BCAR1, BCL11A, BCL11B, BCL2L15, BCO1, BDKRB1, BDKRB2, BDNF, BEX1, BFSP2, BGLAP, BICDL2, BMP2, BMP4, BMPR1B, BNIP5, BOLL, BPIFB1, BRD2, BRICD5, BTBD16, BTC, BTLA, BTNL9, C10orf105, C11orf21, C11orf86, C11orf91, C11orf96, C12orf42, C15orf62, C16orf89, C1QL1, C1QTNF2, C1orf115, C1orf116, C1orf210, C1orf226, C22orf31, C2CD4A, C2CD4B, C2CD4D, C2orf72, C2orf92, C6orf132, C6orf141, C6orf52, C6orf58, C8A, C8B, C8G, C8orf34, C9orf152, CA12, CA2, CA9, CABP4, CACHD1, CACNA1D, CACNA1F, CACNA1H, CACNA2D3, CACNG2, CACNG4, CACNG5, CADM3, CADPS2, CAMK2B, CAMK2N1, CAMSAP3, CAPN13, CAPN5, CAPN8, CAPN9, CARD10, CARD14, CARMIL3, CARNS1, CARTPT, CASP14, CASQ1, CATSPERQ, CAV1, CAV2, CBLC, CBY3, CCDC142, CCDC154, CCDC180, CCDC190, CCDC197, CCDC198, CCDC28B, CCDC42, CCDC60, CCDC68, CCDC92B, CCER2, CCHCR1, CCK, CCKAR, CCKBR, CCL11, CCL19, CCL20, CCN1, CCN2, CCR4, CCR7, CD164L2, CD177, CD180, CD22, CD24, CD28, CD3E, CD3G, CD40LG, CD79B, CD80, CD84, CD8B, CDA, CDC42BPA, CDC42EP5, CDC50B, CDCP1, CDH1, CDH16, CDH17, CDH19, CDH23, CDH6, CDHR1, CDKN2B, CDR2L, CDS1, CDX2, CEACAM21, CEACAM5, CEACAM6, CEACAM7, CEBPB, CEBPD, CECR2, CELF6, CEP170B, CES4A, CETP, CFAP210, CFAP221, CFAP57, CFAP58, CFAP65, CFAP70, CFTR, CGN, CHAD, CHGA, CHIT1, CHMP4C, CHRDL2, CHRM1, CHRM2, CHRM3, CHRNA6, CIB4, CIITA, CILP2, CIMIP2C, CKB, CKMT1A, CKMT1B, CLCA4, CLCN4, CLDN1, CLDN18, CLDN19, CLDN2, CLDN3, CLDN4, CLDN7, CLDN8, CLDND2, CLEC17A, CLEC4M, CLIC6, CLNK, CLRN3, CLSPN, CLVS2, CMTM4, CNGA3, CNN1, CNNM1, CNPY4, CNR2, CNTNAP2, CNTNAP3, COCH, COL17A1, COL19A1, COL26A1, COL2A1, COL4A4, COL4A5, COL4A6, COL7A1, COLQ, CPA3, CPA4, CPA5, CPLANE2, CPLX2, CPLX3, CR1L, CRABP1, CRB2, CREB3L1, CREB3L3, CRIP3, CRIPTO, CROCC2, CRYBG2, CSAG1, CSDC2, CSF3, CSPG4, CST2, CST4, CTBP2, CTLA4, CTNNA2, CTRB2, CTSE, CTSG, CWH43, CXADR, CXCL1, CXCL17, CXCL3, CXCL5, CXCL6, CXCL8, CXCR1, CXCR2, CXCR5, CXorf65, CYB5R5, CYP1A1, CYP2C18, CYP2C19, CYP3A5, CYP4F12, CYP4F3, CYSLTR2, CYSTM1, DACH1, DACH2, DACT1, DBH, DCANP1, DCHS2, DCX, DDC, DDR1, DDX3Y, DEFB1, DEFB4A, DENND2A, DGAT2, DIPK1C, DIXDC1, DKK1, DKK3, DMBT1, DMKN, DMRT3, DNAH2, DNAH5, DNAH8, DNAJC22, DNAJC5B, DNASE1L2, DNMT3L, DOCK10, DOK7, DPEP2, DPEP3, DPP10, DPP6, DRC2, DRD2, DSCAML1, DSG2, DSG3, DSP, DTHD1, DUOX2, DUOXA2, DUSP1, DUSP29, DYNLT2, EBF2, EBF3, EDA2R, EDIL3, EDN1, EDN3, EFCAB5, EFHB, EFHC2, EFNA1, EFNA2, EFNB1, EFR3B, EGR2, EHF, EIF1AY, ELANE, ELAPOR2, ELF3, ELF5, ELOVL6, EMILIN3, EMP1, EN1, ENHO, ENO3, ENPP3, ENTPD2, ENTPD3, ENTPD8, EPB41L5, EPHA2, EPHA6, EPHA7, EPHB1, EPN3, EPPK1, EPS8, EPS8L1, EPS8L3, ERAS, ERBB3, EREG, ERLN, ERN2, ERRFI1, ERVMER34-1, ESRP1, ESRP2, ESYT3, ETS2, EVPL, EVPLL, EXOG, EZHIP, F2RL1, F2RL2, F3, FABP1, FABP7, FAM110C, FAM135B, FAM151A, FAM153A, FAM180A, FAM181B, FAM194C, FAM25A, FAM3B, FAM3D, FAM53A, FANCA, FASLG, FAT1, FAT3, FAXC, FBLIM1, FBLN7, FBXO15, FBXO2, FBXO40, FBXO43, FCAR, FCER2, FCGR3B, FCHO1, FCMR, FCRL1, FCRL2, FCRL3, FCRL5, FER1L6, FERMT1, FGF10, FGF5, FGFBP1, FGFBP2, FHIP1A, FHIT, FHL2, FHL5, FIBIN, FICD, FITM1, FLRT3, FMN2, FMO2, FNBP1L, FNDC1, FNDC4, FOLR1, FOSL1, FOSL2, FOXA1, FOXA2, FOXA3, FOXD3, FOXD4, FOXF1, FOXF2, FOXG1, FOXN1, FOXP3, FOXQ1, FREM2, FRMPD3, FRRS1L, FSD2, FUT2, FUT3, FUT6, FUT7, FUT9, FXYD3, FXYD7, FZD5, GABRA2, GABRB3, GABRP, GAL, GAL3ST1, GAL3ST4, GALNT13, GALNT16, GALNT5, GAPDHS, GAPT, GAREM1, GAST, GATA3, GATA5, GCKR, GCNA, GDF10, GDF15, GDNF, GDPD4, GFAP, GGT6, GJB1, GJB2, GJB3, GJB4, GKN1, GKN2, GLIS1, GLP2R, GLS2, GLYATL1B, GLYATL2, GNB3, GNG12, GNG8, GNLY, GOLM1, GOLT1A, GP1BA, GP2, GPC2, GPM6A, GPR152, GPR18, GPR19, GPR37, GPR39, GPR78, GPR87, GPRC5A, GPRIN2, GPX2, GRB14, GRB7, GREM1, GRHL2, GRIA4, GRID2, GRIN2C, GRM4, GRM7, GRTP1, GSC, GSDMA, GSTA1, GSTO2, GTSF1L, GUCA1B, GULP1, GVQW3, GYPE, H1-0, HABP2, HAMP, HAND2, HAPLN1, HBB, HBEGF, HCN2, HDC, HEATR4, HECW1, HES1, HEXIM2, HGD, HGH1, HID1, HLA-DPA1, HMGA2, HMGCS2, HMHB1, HMSD, HNF1A, HNF1B, HNF4A, HNF4G, HOMER2, HOXB5, HOXC10, HOXC5, HOXC6, HOXC8, HOXC9, HP, HPCAL4, HPGD, HPGDS, HPSE2, HRK, HS6ST3, HSD17B2, HSD17B8, HSF2BP, HSF5, HSPA1A, HTR1B, HTR2A, HTRA4, HVCN1, ICOS, ID1, ID4, IFI27, IFNE, IFNG, IGFBP1, IGFBP2, IGFBPL1, IGSF9, IHH, IL11, IL12RB2, IL13RA2, IL17A, IL17C, IL17REL, IL1B, IL1RN, IL20RA, IL21R, IL23A, IL2RA, IL33R, IL36R, IL40, IL4I1, IL6R, ILDR2, IMPA2, INAVA, INSC, INSL3, IPCEF1, IQCC, IRAG1, IRAG2, IRF6, IRF8, IRS4, IRX4, ISL1, ISM1, ITGA2, ITGA2B, ITGA3, ITGA5, ITGAD, ITGAL, ITGAM, ITGAX, ITGB1BP2, ITGB3, ITGB4, ITGB6, ITGB8, ITIH3, ITK, ITPKB, ITPRID1, IYD, IZUMO4, JAG1, JAKMIP2, JPH2, JPH4, JUP, KASH5, KCNA3, KCNA6, KCNAB3, KCNC3, KCND1, KCNIP2, KCNJ1, KCNJ10, KCNJ11, KCNK1, KCNK3, KCNS3, KCTD14, KDF1, KDM5D, KEL, KHK, KIF12, KIF18B, KIF1A, KIRREL2, KIT, KLF1, KLF17, KLF4, KLF5, KLF8, KLHDC7A, KLHDC8A, KLK10, KLK11, KLK12, KLK13, KLK2, KLK5, KLK6, KLK7, KLK8, KMO, KPNA7, KRT1, KRT13, KRT15, KRT16, KRT18, KRT19, KRT20, KRT23, KRT24, KRT4, KRT6A, KRT6B, KRT7, KRT78, KRT8, KRT81, KRTDAP, LAD1, LAMB3, LAX1, LBX2, LCK, LCMT2, LCN2, LCN8, LCNL1, LDLR, LDLRAD1, LGALS4, LGALS9B, LGI2, LGR4, LGR6, LHCGR, LILRA4, LILRB4, LIPF, LIPH, LMAN1L, LMNTD1, LOC102724197, LPP, LRAT, LRATD1, LRCOL1, LRP1B, LRRC31, LRRN2, LRRTM1, LTF, LURAP1L, LUZP2, LY75, LY9, LYG2, LYPD2, LYPD6, LYSMD4, MAB21L4, MACC1, MAFF, MAK, MAL2, MAMDC2, MANSC1, MANSC4, MAOA, MAOB, MAP1LC3C, MAP4K1, MAPDA, MAPK4, MATCAP2, MEIS1, MEOX2, METTL24, MGAM, MGST1, MIPOL1, MISP, MIXL1, MKRN2OS, MKRN3, MLNR, MLPH, MMP1, MMP10, MMP11, MMP24, MMP27, MMP28, MMP3, MMP8, MMP9, MNMIP1, MOB3B, MOGAT3, MORN3, MORN5, MPPED2, MPZL2, MRAP2, MS4A1, MS4A2, MSI1, MSMB, MSRB3, MSS51, MSX2, MT1E, MT1G, MT1M, MT1X, MT2A, MTERF1, MTMR11, MTNR1A, MUC1, MUC13, MUC17, MUC2, MUC4, MUC5AC, MUC5B, MUC6, MUCL1, MUCL3, MXD1, MYB, MYCBPAP, MYH13, MYH14, MYLK3, MYO10, MYO15A, MYO1A, MYO5B, MYO5C, MYO7A, MYOF, NALF1, NAT16, NBPF11, NBPF8, NCKAP1, NDNF, NDST4, NECTIN4, NEGR1, NEIL3, NEK8, NELL1, NETO1, NEU3, NEU4, NEUROD1, NFKBID, NHSL3, NIBAN2, NIPAL1, NKAIN3, NKD2, NKPD1, NKX2-3, NKX6-2, NLGN1, NLGN4Y, NLRP4, NOD2, NOS1AP, NPAS4, NPC1L1, NPDC1, NPHS1, NPIPB4, NPIPB9, NPSR1, NPTX2, NPY, NPY4R, NQO1, NR0B2, NR2F1, NR2F6, NR5A1, NRG1, NRGN, NRK, NT5C1A, NT5DC4, NTF3, NTN4, NTNG1, NTRK3, NUPR2, NUTM2E, NUTM2G, NWD2, OCA2, OCLN, ODAM, OLFM4, OLIG1, ONECUT3, OPCML, OPN4, OR52N4, OTC, OTOF, OTOP3, OVOL2, OXCT2, P2RX2, P2RX3, P2RX7, P2RY10, P2RY2, P3H2, PAGE2, PAGE5, PALLD, PALM3, PAMR1, PAPPA, PAQR5, PATL2, PBX1, PBX4, PCDH1, PCDH19, PCDH20, PCDH7, PCDHB3, PCDHGA1, PCGF2, PCP4, PCSK2, PCSK9, PDCD1, PDE1C, PDE3B, PDE6G, PDK4, PDLIM4, PDX1, PDZK1IP1, PDZRN3, PELI2, PERP, PF4, PF4V1, PFKFB1, PGA3, PGAM2, PGAP4, PGC, PGCKA1, PGR, PHGR1, PHKG1, PHLDA1, PHLDA2, PI15, PI3, PIANP, PID1, PIK3C2G, PILRB, PIM2, PIP, PIRT, PITPNM3, PIWIL1, PKD2L1, PKIB, PKP3, PKP4, PLA2G2C, PLA2G2D, PLA2G3, PLA2G4D, PLA2G4F, PLAAT2, PLAG1, PLAT, PLCD3, PLCH1, PLCH2, PLCL1, PLCZ1, PLEK2, PLEKHA5, PLEKHA6, PLEKHG6, PLEKHS1, PLOD2, PLP1, PLS1, PLXNB3, PMP2, PNMA3, PNPLA1, POMC, POU2F2, PPL, PPM1J, PPP1R1B, PRDM16, PRIMA1, PRKAA2, PRLR, PROCA1, PROK2, PROM1, PROM2, PROSER2, PRR15, PRR15L, PRR16, PRSS12, PRSS22, PRSS23, PRSS3, PRSS53, PRSS8, PSAPL1, PSCA, PSD3, PSG3, PSTPIP1, PTGDR2, PTGDS, PTGER1, PTGER2, PTGIR, PTGR2, PTGS2, PTP4A3, PTPN21, PTPRF, PTPRH, PTPRK, PTPRN, PTPRO, PTPRZ1, PVALB, PXDN, PXDNL, PYHIN1, RAB17, RAB27B, RAB3D, RAB42, RAB9B, RADX, RAP1GAP, RARRES1, RASA3, RASEF, RASGEF1A, RASGEF1C, RASGRF1, RASL10A, RASSF10, RBBP8NL, RBP1, RCAN2, REC114, REG1A, REG3A, REP15, RGPD1, RGR, RGS16, RGS2, RGS9, RHBDL3, RHBG, RHOB, RHOD, RIC3, RIMBP2, RIMBP3, RIMS1, RIMS2, RIPK4, RIPOR2, RIPPLY2, RNASE1, RND3, RNF128, RNF133, RNF148, RNF157, RNF183, RNF223, ROR2, RPS4Y1, RPS6KA6, RRM2, RSPO2, RTP5, RUFY4, RXRB, RYR1, S100A14, S100A16, S100A6, S100A7A, S100A9, S100P, S100Z, SACK1B, SACK1E, SACK1F, SACK1H, SALL1, SAMD5, SARDH, SBK1, SBSN, SCEL, SCGB2A1, SCGB2A2, SCGN, SCIN, SCML4, SCN2B, SCN4A, SCN7A, SCNN1A, SCNN1G, SCRG1, SCUBE1, SDC1, SDC4, SDCBP2, SDR16C5, SEC31B, SELENBP1, SELL, SELP, SEMA3B, SEMA3E, SEMA6D, SERPINA3, SERPINA4, SERPINB2, SERPINB3, SERPINB4, SERPINB5, SERPINB7, SERTM2, SFN, SFTA2, SFTPD, SGCD, SH2D1A, SH2D1B, SH2D4A, SH2D4B, SH3BGRL2, SH3BP4, SH3D19, SH3RF1, SH3RF2, SHANK2, SHB, SHC3, SHCBP1, SHD, SHH, SHISA6, SHISA8, SHOX2, SHROOM3, SIGLEC10, SIGLEC15, SIGLEC8, SIM2, SIRPD, SIRPG, SIX1, SKAP1, SLAMF1, SLAMF6, SLAMF9, SLC10A6, SLC12A3, SLC13A2, SLC16A11, SLC16A6, SLC23A1, SLC24A3, SLC24A4, SLC25A53, SLC26A11, SLC27A6, SLC28A2, SLC29A3, SLC2A10, SLC2A6, SLC30A3, SLC34A2, SLC35F1, SLC35F3, SLC37A2, SLC44A3, SLC47A1, SLC4A4, SLC52A1, SLC52A3, SLC5A1, SLC5A7, SLC6A11, SLC6A14, SLC6A16, SLC6A19, SLC6A20, SLC7A14, SLC7A4, SLC8A2, SLC9B1, SLCO1A2, SLCO1B3, SLCO5A1, SLFN12L, SLITRK4, SLITRK6, SLURP1, SLURP2, SMAD6, SMIM10L2B, SMIM22, SMIM24, SMIM3, SMIM31, SMIM32, SMIM43, SMKR1, SMOX, SNAP25, SNX20, SNX7, SOFU1, SORBS1, SOSTDC1, SOWAHB, SOWAHC, SOWAHD, SOX10, SOX13, SOX2, SOX21, SOX5, SOX6, SOX8, SOX9, SP8, SPACA4, SPAG8, SPATA1, SPATA21, SPATA32, SPATA45, SPATC1, SPDEF, SPDYE1, SPDYE18, SPHKAP, SPIC, SPIN2B, SPINK1, SPINT1, SPMIP11, SPMIP5, SPOCK3, SPON1, SPRED3, SPRR1A, SPRR1B, SPRR2A, SPRR2F, SPRR3, SPRY1, SPTLC3, SPTSSB, SRPK3, SST, SSTR1, SSTR3, SSX5, ST6GALNAC1, ST6GALNAC2, ST8SIA1, ST8SIA3, STAB2, STAC, STAP1, STARD10, STC1, STC2, STEAP1, STEAP2, STK32C, STON1, STPG3, STRIP2, STX19, STX1B, SULT1B1, SULT1C3, SULT4A1, SUSD5, SV2B, SVOPL, SYN2, SYNPR, SYT1, SYT13, SYT14, SYT17, SYT4, SYT5, SYT8, SYTL4, SYTL5, TAC1, TACC2, TACSTD2, TAFA3, TAX1BP3, TBL1Y, TBX1, TBX15, TBX18, TBX21, TCEAL2, TCEAL9, TCEANC, TCF21, TCF7, TCIM, TCN1, TDRD5, TEAD3, TEKT5, TENM3, TENT5A, TENT5B, TEX14, TEX22, TEX35, TFAP2B, TFAP2C, TFF1, TFF2, TFF3, TGFB2, THEM4, THEM5, TIFAB, TIGIT, TIMD4, TINAGL1, TIPE2, TJP3, TLCD3B, TLR10, TLR9, TLX1, TM4SF1, TM4SF4, TM4SF5, TM6SF2, TMC4, TMC7, TMEFF2, TMEM100, TMEM125, TMEM132D, TMEM151A, TMEM156, TMEM158, TMEM163, TMEM178B, TMEM179, TMEM238L, TMEM35A, TMEM45B, TMEM54, TMEM61, TMEM92, TMEM98, TMIE, TMIGD2, TMOD4, TMPRSS2, TMPRSS4, TMSB4Y, TNFRSF11A, TNFRSF12A, TNFRSF13C, TNFRSF18, TNFRSF21, TNFRSF4, TNFRSF9, TNFSF14, TNFSF4, TNN, TNS4, TOM1L1, TOX2, TOX3, TP53AIP1, TP63, TPD52L1, TPO, TPSAB1, TPSB2, TPSD1, TPSG1, TRABD2A, TRABD2B, TRAF1, TRAIP, TREH, TREML2, TRHDE, TRIM2, TRIM29, TRIM31, TRIM50, TRIM69, TRNP1, TRPA1, TRPC4, TRPM5, TSACC, TSHR, TSKU, TSPAN1, TSPAN10, TSPAN15, TSPAN32, TSPAN8, TSTD1, TTBK1, TTC16, TTC24, TTC39A, TTC6, TTLL9, TTR, TUBA3D, TUBA4B, TUBA8, TUBB4A, TUFT1, TUNAR, TVP23A, TVP23C, TWIST2, TXK, TXLNB, TYRP1, UCN2, UCN3, UCP3, UGT1A1, UGT1A10, UGT1A6, UGT2B11, UGT2B15, UGT2B7, UGT8, UNC13B, UNC45B, UNC5D, UNC80, UPB1, UPK1B, USH1C, USP43, USP49, USP51, USP6, USP9Y, UTS2R, UTY, VAT1L, VIL1, VSIG1, VSIG2, VSNL1, VSTM2A, VTCN1, VWC2, WBP2NL, WDPCP, WDR72, WDR88, WFDC1, WFDC2, WNT10A, WNT11, XDH, XKR6, XKRX, XRCC2, ZAP70, ZBTB32, ZBTB7C, ZC3H12B, ZC3H12D, ZCCHC18, ZFY, ZG16B, ZGRF1, ZHX1-C8orf76, ZKSCAN7, ZNF154, ZNF174, ZNF233, ZNF257, ZNF302, ZNF418, ZNF419, ZNF48, ZNF488, ZNF525, ZNF530, ZNF536, ZNF563, ZNF572, ZNF594, ZNF595, ZNF732, ZNF773, ZNF80, ZNF81, ZNF813, ZNF850
Column: Table_1.XLSX-Table_S2-Supplementary_Table_2_Differentially_expressed_genes_in_patients_with_localized_DLBCL_according_to_SN_n_32_or_SE_n_21_involvement
Caption: between SN and SE groups were observed (Figure 2B). As for individual gene mutation (**Supplementary Table 1**)  Click here for additional data file

Paper: PMC8454464
